Gene lists read by software from the paper's tables and supplementary files (Rummagene). Names were converted to human gene symbols, whatever the organism studied; row order is not kept.

Genes (9): MT-ATP6 MT-ATP8 MT-CO1 MT-CO2 MT-CO3 MT-ND1 MT-ND4 MT-ND6 TIMM8A
Column: biomedicines-10-00490.nxml--Expressed_mtDNA_Gene
Caption: following decades in an effort to gain mechanistic understanding of the organelle (summarized in **Table 1**)  Allotopic expression studies and experimental strategiesMTSATP6ATP6, ATP8ATP8CYBND1ND4ND6COX1COX2COX3ATP6, ATP8, ND1, ND2, ND3, ND4, ND4L, ND5, ND6, COX1, COX2, COX3, CYBmtATP6 (mRNA)mtND1, mtND3, mtND4, mtND6, mtCOX2, mtCOX3, mtATP6, mtATP8 (mRNAs)

Paper: PMC8962324
